Paper: PMC5372170
Source: Rummagene, which extracts columns of genes from supplementary tables. Genes are given as human symbols even where the study used another organism, and not in the table's order.

Column: srep45269.nxml--Gene_name
Caption: The most frequently selected SNP features and their gene origins are listed in **Table 4**  Most selected SNP features for AD diagnosisCTNNA3SORL1SORCS1DAPK1VEGFAAPOE
Genes (6): APOE CTNNA3 DAPK1 SORCS1 SORL1 VEGFA
